Source: Rummagene, which extracts columns of genes from supplementary tables. Genes are given as human symbols even where the study used another organism, and not in the table's order.

Genes (7): NFATC1 TTN DNAH5 TCAP C2CD3 SHROOM2 NDUFV2
Column: MGG3-9-e1771.nxml--General_information
Caption: Our study also screened three myocardial development‐related genes NDUFV2 (OMIM 600532), TTN (OMIM **1**)  Detailed information of candidate gene mutationsGeneNDUFV2TTNTCAPDNAH5SHROOM2C2CD3NFATC1

Paper: PMC8457709
